Paper: PMC5608645 (part 2 of 2)
Gene lists read by software from the paper's tables and supplementary files (Rummagene). Names were converted to human gene symbols, whatever the organism studied; row order is not kept.

Column: mp201715x3.xlsx-ASDgenelists-SFARI_Minimal
Caption: Click here for additional data file
Genes (156): ABAT, ADK, ADORA2A, ADRB2, AFF2, AGAP1, AGBL4, AGMO, AGTR2, APBA2, AR, ARNT2, ASMT, BICDL1, C4B, CA6, CACNA1F, CADM1, CADPS2, CDH10, CDH22, CDH8, CDH9, CIMAP1D, CLTCL1, CNTNAP5, CTNNA3, CYP11B1, DDX53, DIPK2A, DLGAP2, DLX2, DLX6, DPP10, DPP6, DPYD, DRD3, EIF4E, EN2, EPC2, ESR2, ESRRB, EXT1, FABP5, FBXO33, FBXO40, FEZF2, FHIT, FRK, GABRA4, GALNT13, GLO1, GNB1L, GOLM2, GPC6, GPX1, GRID2, GRIN2A, GSTM1, GTF2I, HLA-A, HRAS, HS3ST5, HSD11B1, HTR1B, HTR3A, HTR3C, ICA1, IL1R2, IL1RAPL1, IL1RAPL2, INPP1, KCNMA1, KCTD13, KHDRBS2, KIAA1586, LRFN5, LRP2, LRRC1, LZTS2, MAOA, MAPK3, MARK1, MBD1, MBD3, MBD4, MCPH1, MDGA2, MEF2C, MIB1, MRTFB, MSR1, MTF1, MTHFR, MYO16, NBEA, NDUFA5, NLGN1, NLGN4Y, NPAS2, NRCAM, NRP2, NRXN2, NSMCE3, NTNG1, NTRK1, NTRK3, NXPH1, OR1C1, PCDH10, PCDH9, PER1, PIK3CG, PITX1, PLN, PPP1R1B, PRKN, PSD3, PTGS2, RAB39B, RAPGEF4, REEP3, RGS7, RHOXF1, RIMS3, RPL10, RPS6KA2, SATB2, SDC2, SETD2, SEZ6L2, SLC1A1, SLC25A12, SLC4A10, SLC6A4, SLC6A8, SLC9A9, SND1, SNTG2, SOX5, ST7, STK39, SYN1, SYNE1, SYT17, TBC1D5, TBL1X, TBL1XR1, TBX1, TDO2, TERB2, TSPAN7, TSPOAP1, UBE2H, VASH1, WNK3

Column: mp201715x3.xlsx-ASDgenelists-FMRP_Targets_Darnell
Caption: Click here for additional data file
Genes (777): AAK1, ABCA2, ABCA3, ABCG1, ABR, ACLY, ACO2, ACTB, ADAP1, ADARB1, ADCY1, ADCY5, ADD1, ADGRB1, ADGRB2, ADGRL3, ADNP, AFF3, AFF4, AGAP1, AGAP2, AGAP3, AGO1, AGO2, AGPAT3, AGRN, AGTPBP1, AHDC1, AJM1, AKAP6, AKAP9, AKT3, ALDOC, ALS2, AMPH, ANK1, ANK2, ANK3, ANKRD11, ANKRD17, ANKRD52, AP1B1, AP2A1, AP2A2, AP3D1, APBA1, APBB1, APC, APC2, APLP1, APOE, APP, ARAP2, AREL1, ARFGEF1, ARFGEF3, ARHGAP20, ARHGAP21, ARHGAP23, ARHGAP32, ARHGAP33, ARHGAP35, ARHGAP39, ARHGAP44, ARHGEF11, ARHGEF12, ARHGEF17, ARHGEF2, ARHGEF4, ARHGEF7, ARID1A, ARID1B, ARID2, ARNT2, ARPP21, ARRB1, ARVCF, ASH1L, ASPNAT, ATF7IP, ATG2A, ATG2B, ATG9A, ATMIN, ATN1, ATP13A2, ATP1A1, ATP1A2, ATP1A3, ATP1B1, ATP2A2, ATP2B2, ATP5F1A, ATP5F1B, ATP6V0A1, ATP6V0D1, ATP6V1B2, ATP9A, ATXN1, AUTS2, B3GAT1, BAG6, BAP1, BAZ2A, BCAN, BCL9L, BCR, BIRC6, BLTP1, BLTP2, BLTP3B, BMPR2, BPTF, BRD4, BRINP2, BRSK1, BRSK2, BSN, C2CD2L, CABIN1, CACNA1A, CACNA1B, CACNA1E, CACNA1G, CACNA1I, CACNB1, CACNB3, CADPS, CAMK2N1, CAMKK2, CAMSAP1, CAMSAP2, CAMTA1, CAMTA2, CAND1, CASKIN1, CBX6, CCSER2, CDC42BPA, CDC42BPB, CDK16, CDK17, CDK5R1, CDK5R2, CDKL5, CELF5, CELSR2, CELSR3, CEP170B, CHD3, CHD4, CHD5, CHD6, CHD8, CHN1, CHN2, CHST2, CIC, CIT, CKAP5, CKB, CLASP1, CLASP2, CLCN3, CLEC16A, CLIP3, CLSTN1, CLTC, CNP, COBL, COPG1, CPE, CPLX1, CPLX2, CPT1C, CREBBP, CRMP1, CRTC1, CTBP1, CTNND2, CUL9, CUX1, CUX2, CYFIP2, DAB2IP, DAGLA, DAPK1, DCAF6, DCLK1, DCTN1, DDN, DDX24, DENND5A, DGKZ, DHX30, DICER1, DIDO1, DIP2A, DIP2B, DIP2C, DIRAS2, DISP2, DLC1, DLG2, DLG4, DLG5, DLGAP1, DLGAP2, DLGAP3, DLGAP4, DMWD, DMXL2, DNAJC6, DNM1, DOCK3, DOCK4, DOCK9, DOP1A, DOP1B, DOT1L, DPP8, DPYSL2, DSCAM, DST, DTNA, DTX1, DUSP8, DYNC1H1, DZANK1, EEF1A2, EEF2, EGR1, EHMT1, EHMT2, EIF4G1, EIF4G2, EIF4G3, ELFN2, ELMO2, EMC1, EML2, ENC1, EP300, EP400, EPB41L1, EPHA4, EPN1, EXTL3, FAM120A, FAM171B, FAM91A1, FASN, FAT1, FAT2, FAT3, FAT4, FBXL16, FBXL19, FBXO41, FCHO1, FHIP1B, FKBP8, FOXK2, FOXO3, FRMPD4, FRY, FSCN1, FYN, GABBR1, GABBR2, GAS7, GBF1, GCN1, GIT1, GLUL, GNAL, GNAO1, GNAS, GNAZ, GNB1, GPAM, GPM6A, GPR158, GPR162, GPRIN1, GRAMD1B, GRIK3, GRIK5, GRIN1, GRIN2A, GRIN2B, GRK2, GRM4, GRM5, GSK3B, GTF3C1, GTF3C2, HCFC1, HCN2, HDAC4, HDAC5, HDLBP, HEATR5B, HERC1, HIPK1, HIPK2, HIPK3, HIVEP1, HIVEP2, HIVEP3, HK1, HMGXB3, HNRNPUL1, HSP90AB1, HTT, HUWE1, ICE1, IDS, IGSF9B, INPP4A, INTS1, IPO13, IPO4, IPO5, IQSEC2, IQSEC3, IRF2BPL, IRS2, ITPR1, ITSN1, JAK1, JPH3, JPH4, KALRN, KAT6A, KCNA2, KCNB1, KCNC3, KCND2, KCNH1, KCNH3, KCNH7, KCNMA1, KCNQ2, KCNQ3, KCNT1, KDM4B, KDM5C, KDM6B, KIAA1549L, KIF1A, KIF1B, KIF21A, KIF21B, KIF3C, KIF5A, KIF5C, KIFC2, KLC1, KLHL22, KMT2A, KMT2C, KMT2E, KNDC1, LARGE1, LARS2, LHFPL4, LINGO1, LLGL1, LMTK1, LMTK2, LMTK3, LPIN2, LRP1, LRP3, LRP8, LRRC41, LRRC4B, LRRC7, LRRC8B, LRRN2, MACF1, MADD, MAGED1, MAGI2, MAN2A2, MAP1A, MAP1B, MAP2, MAP3K12, MAP4, MAP4K4, MAP7D1, MAPK1, MAPK4, MAPK8IP1, MAPK8IP3, MAPKBP1, MARF1, MAST1, MAST2, MAST4, MBD5, MBP, MED13, MED13L, MED14, MED16, MEF2D, MFHAS1, MGAT5B, MIB1, MICAL2, MINK1, MMP24, MON2, MRTFB, MTCL1, MTCL2, MTMR4, MTOR, MTSS2, MYCBP2, MYH10, MYO10, MYO16, MYO18A, MYO5A, MYT1L, NACAD, NAV1, NAV2, NAV3, NBEA, NCAM1, NCDN, NCKAP1, NCOA1, NCOA2, NCOA6, NCOR1, NCOR2, NCS1, NDRG4, NDST1, NEDD4, NEURL1, NEURL4, NF1, NFIC, NFIX, NGEF, NHSL1, NISCH, NLGN2, NLGN3, NPAS2, NPTXR, NR2F1, NRGN, NRIP1, NRXN1, NRXN2, NRXN3, NSD1, NSF, NSMF, NTRK2, NTRK3, NUP98, NWD1, OGDH, OLFM1, OXR1, PACS1, PACS2, PAK6, PCDH1, PCDH10, PCDH7, PCDH9, PCDHAC2, PCDHGC5, PCLO, PCNX1, PCNX2, PCNX3, PDE2A, PDE4B, PDE8B, PDS5B, PDZD2, PDZD8, PER1, PFKM, PGM2L1, PHF12, PHF20, PHLDB1, PHYHIP, PI4KA, PIGQ, PIKFYVE, PINK1, PIP5K1C, PITPNM1, PITPNM2, PJA2, PKD1, PKP4, PLCB1, PLCH2, PLD3, PLEC, PLP1, PLXNA1, PLXNA2, PLXNA4, PLXNB1, PLXND1, POLR2A, PPARGC1A, PPFIA3, PPM1E, PPP2R1A, PPP2R2C, PPP2R5B, PPP3CA, PPP6R1, PPP6R2, PREX1, PREX2, PRICKLE2, PRKACB, PRKCB, PRKCE, PRKCG, PRPF8, PRR12, PRRC2A, PRRC2B, PRRC2C, PSD, PTCH1, PTEN, PTK2, PTK2B, PTPN11, PTPN5, PTPRD, PTPRF, PTPRG, PTPRJ, PTPRN2, PTPRS, PTPRT, PUM1, PUM2, QKI, R3HDM1, R3HDM2, RALGAPA1, RALGAPB, RALGDS, RAP1GAP, RAP1GAP2, RAPGEF1, RAPGEF2, RAPGEF4, RAPGEFL1, RASGRF1, RASGRP1, RC3H1, RC3H2, RELN, RERE, REV3L, RGS7BP, RHOB, RHOBTB2, RIMBP2, RIPOR1, RPH3A, RPTOR, RTN1, RTN4R, RUSC1, RYR2, SALL2, SAMD4B, SAP130, SASH1, SBF1, SCAP, SCN2A, SCN8A, SEC14L1, SEC16A, SEC23A, SECISBP2L, SEPTIN3, SEPTIN5, SETD5, SETX, SEZ6L2, SGIP1, SGSM2, SH3BP4, SHANK1, SHANK2, SHANK3, SIPA1L1, SIPA1L2, SIPA1L3, SKI, SLC12A5, SLC12A6, SLC17A7, SLC1A2, SLC22A17, SLC24A2, SLC25A23, SLC4A3, SLC4A4, SLC4A8, SLC6A1, SLC6A17, SLC8A1, SLC8A2, SLITRK5, SMARCA2, SMARCA4, SMARCC2, SMPD3, SNAP25, SNPH, SOBP, SON, SORBS2, SORL1, SORT1, SPAG9, SPARCL1, SPEG, SPEN, SPHKAP, SPIRE1, SPRED1, SPRN, SPTAN1, SPTB, SPTBN1, SPTBN2, SRCIN1, SREBF2, SRGAP3, SRRM2, STK25, STOX2, STRN4, STXBP1, STXBP5, SUPT6H, SV2A, SYN1, SYNE1, SYNGR1, SYNJ1, SYNPO, SYT1, SYT7, TANC2, TAOK1, TAOK2, TBC1D9, TBC1D9B, TCAF1, TCF25, TCF4, TEF, TENM2, TENM4, THRA, TIAM1, TLE3, TLN2, TMEM132A, TMEM151A, TMEM151B, TMEM63B, TMEM8B, TMOD2, TNIK, TNK2, TNKS, TNPO2, TNRC6B, TNS3, TOGARAM1, TPPP, TRAK2, TRAPPC10, TRIM2, TRIM3, TRIM37, TRIM9, TRIO, TRIP12, TRO, TRPC4AP, TRPM3, TRRAP, TSC2, TSHZ1, TSPOAP1, TSPYL4, TTBK1, TTBK2, TTC3, TTYH1, TTYH3, TUBB4A, TULP4, UBA1, UBAP2L, UBE2O, UBE3B, UBE3C, UBQLN1, UBQLN2, UBR3, UBR5, ULK1, ULK2, UNC13A, UNC13C, UNC5A, UQCRC1, USF3, USP22, USP32, USP5, USP9X, VAMP2, VPS13D, VPS41, WASF1, WDFY3, WDR13, WDR6, WNK1, WNK2, WWC1, XPO6, XPO7, YWHAG, ZBTB18, ZC3H4, ZC3H7B, ZCCHC14, ZEB2, ZER1, ZFHX2, ZFR, ZFYVE1, ZHX3, ZIM2, ZMIZ1, ZMIZ2, ZNF106, ZNF365, ZNF462, ZNF521, ZNF536, ZNF704, ZNF827, ZSWIM8

Column: mp201715x3.xlsx-Modules_ASDdysreg_MIApreserved-M3
Caption: Click here for additional data file
Genes (1173): AAMP, AARSD1, ABAT, ABCB9, ABCC12, ABCF3, ABCG2, ABR, ACHE, ACO2, ACOT7, ACP1, ACTA1, ACTL6B, ACTR10, ACTR3B, ACTR8, ACVR2A, ACYP1, ACYP2, ADAM19, ADAM23, ADAMTS8, ADARB1, ADCK1, ADCK2, ADCYAP1, ADGRB3, ADGRL3, ADRA1B, ADRB1, ADSS2, AFAP1L2, AFF2, AFG2B, AGGF1, AGPAT1, AHSA1, AIFM1, AK5, AKAP10, AKTIP, ALAS1, ALDOA, ALK, AMACR, AMDHD2, AMFR, AMPH, ANAPC2, ANKMY2, ANKRA2, ANKRD13C, ANKRD6, ANKS1A, ANXA6, AP1S1, AP2B1, AP3B2, AP3D1, AP3M2, AP3S1, AP4E1, APBA2, APBB3, APEX1, APLP2, APP, AQP11, ARF1, ARF3, ARG2, ARHGAP20, ARHGAP25, ARHGEF4, ARID1A, ARL4C, ARL4D, ARL6, ARMC10, ARMC7, ARMC8, ARMCX5, ARPC2, ARPC5L, ARSK, ARV1, ARX, ASMTL, ASPH, ASTE1, ATCAY, ATG101, ATG4B, ATG7, ATP1A1, ATP5IF1, ATP5MC3, ATP6V0C, ATP6V0D1, ATXN1, AUH, AZI2, B3GALT6, B3GAT1, B4GALT5, BAIAP2, BBS4, BCL11B, BCL7B, BECN1, BICD1, BLTP2, BMERB1, BMP2K, BPHL, BRD8, BRF2, BRINP3, BRPF3, BTBD10, BTBD9, BTN2A1, BTRC, BYSL, C12orf43, C18orf21, C1QBP, C1QL3, C1orf159, C1orf21, C1orf52, C1orf74, C22orf23, C3orf18, C9orf40, CA11, CA4, CA7, CA8, CAB39L, CABP7, CACNA1G, CACNA1H, CACNB2, CACNB3, CACNG2, CACNG7, CALB2, CAMK1D, CAMK1G, CAMSAP1, CAPN1, CASD1, CASK, CBL, CBLL1, CBLN1, CBLN2, CBLN4, CBX4, CCDC3, CCDC85A, CCKBR, CCN2, CCNA1, CCNH, CCNYL1, CCT2, CD200, CD6, CD8A, CDC40, CDCA5, CDH13, CDH18, CDH22, CDH7, CDH8, CDK5R2, CDK8, CDKN2D, CDR2, CDS2, CEP170B, CEP250, CES2, CFAP20, CFAP52, CGREF1, CHAF1B, CHCHD3, CHGA, CHGB, CHMP1B, CHMP6, CHN1, CHRM1, CHST8, CIAPIN1, CIART, CIDEA, CITED2, CLEC4G, CLGN, CLSTN1, CLSTN3, CLTB, CMAS, CMTM4, CNKSR2, CNNM4, CNR1, CNTNAP1, CNTNAP5, COG1, COG6, COL23A1, COL24A1, COP1, COPB2, COQ2, COQ6, CORO1A, COX10, COX11, CPNE4, CPNE5, CPNE6, CPNE8, CPNE9, CPSF6, CREBBP, CREG2, CRIM1, CRIP2, CRTC1, CRYM, CSAD, CSMD1, CSNK1A1, CSNK2A2, CSTF3, CTCF, CTNNA2, CTSK, CTXN1, CUL1, CUL2, CX3CL1, CXCL12, CYB561A3, CYB5A, CYP26B1, CYP2E1, CYP4X1, DACT1, DAPK1, DBNDD1, DBP, DCAF1, DCPS, DCUN1D5, DCX, DDN, DDOST, DDX24, DDX50, DDX54, DEAF1, DECR2, DEDD2, DEPDC5, DET1, DGKA, DGKI, DHDH, DHRS7, DHX16, DHX29, DHX30, DHX38, DHX9, DLG2, DLG3, DLX1, DNAJA3, DNAJA4, DNAJB5, DNAJC13, DNAJC14, DNAJC5, DNAJC7, DNAL4, DNASE1L1, DOCK3, DOCK9, DOK4, DOK5, DOP1A, DPH2, DPP10, DPP6, DPYSL2, DPYSL4, DR1, DRAP1, DUSP11, DUSP14, DUSP26, DYNC1H1, DYNC1I1, DYNC1LI1, DYRK1A, DZIP1, EAF1, EBAG9, ECD, EDN3, EED, EEF2KMT, EEIG2, EFCC1, EFHC1, EGR1, EHBP1, EIF2B1, EIF4ENIF1, EIF4H, EIPR1, ELAC2, ELAVL4, ELMO1, ELMOD1, EMX1, ENSA, ENTPD6, ENY2, EOLA1, EOLA2, EPB41L3, EPDR1, EPHA4, EPHB3, EPS15L1, ERC1, ERCC3, ERICH1, ERICH3, ERRFI1, ETNK2, ETS2, EVC, EXOC2, EXOC6, EXOSC3, EXOSC6, EXPH5, EXT1, EXTL1, FABP3, FADD, FAM3C, FAM43B, FAM50B, FBXL14, FBXL16, FBXL2, FBXO10, FBXO22, FBXO34, FBXO9, FBXW2, FEN1, FGF12, FGF13, FH, FHL2, FHL3, FILIP1, FKBP1B, FLOT1, FLRT1, FMN2, FNDC5, FOXJ3, FOXK1, FOXK2, FOXQ1, FRAS1, FRMPD1, FRMPD2, FRMPD4, FRY, FSAF1, FSCN1, FTO, FUBP1, FUS, FXR2, FXYD6, GABBR1, GABBR2, GABRA3, GABRA5, GABRD, GAD2, GAL3ST3, GALNT11, GALNT14, GALNT18, GARNL3, GATAD2B, GBA1, GBA2, GBF1, GCK, GDPD5, GGA3, GGH, GLB1, GLCCI1, GLDC, GLRB, GLRX2, GLRX5, GLS2, GLUD2, GNAS, GNB1, GNB1L, GNE, GNG4, GNL3, GNPNAT1, GORASP2, GOT1, GPHN, GPR12, GPR161, GPR3, GPR61, GPR68, GRB2, GREM2, GRIA4, GRIN3A, GRINA, GRK6, GSR, GSS, GTF2E1, GTF2F1, GTPBP8, GUCA1A, GUCY1A1, H2AC25, H2BC12, HABP4, HACD1, HAGH, HCFC1, HCN1, HDAC3, HDDC3, HDGFL3, HECW1, HERC1, HERC2, HERC3, HEXIM1, HEXIM2, HIVEP1, HIVEP2, HK1, HMGA1, HMGB3, HMGCLL1, HMGCS1, HOMER2, HOOK2, HPCAL1, HS3ST1, HS3ST2, HSP90AB1, HTRA2, HYAL3, HYLS1, ICA1, ICMT, IDH3A, IFT54, IGSF21, IK, IL27RA, IMMP2L, IMP3, IMPDH1, INCENP, INPP4B, INSIG2, INVS, IPO9, IQCB1, IRAG2, IRS1, ISOC1, ITGA11, ITGB1BP1, KALRN, KATNB1, KCMF1, KCNB2, KCNC4, KCNF1, KCNH2, KCNH4, KCNJ12, KCNJ4, KCNJ8, KCNK1, KCNK2, KCNK3, KCNN2, KCNQ3, KCNS3, KCNV1, KCTD16, KCTD17, KCTD8, KHDRBS2, KHDRBS3, KHK, KIAA0513, KIF21B, KIF3A, KIF3B, KIF3C, KLHDC3, KLHDC4, KLHL20, KNSTRN, KRAS, KREMEN1, KRT10, L1CAM, LAMB1, LAMB3, LANCL2, LARP1, LARP6, LASP1, LDOC1, LEO1, LHFPL6, LIG1, LMBR1, LMO7, LMTK2, LNX1, LONRF2, LRFN5, LRP1B, LRP8, LRPAP1, LRPPRC, LRRC2, LRRC4C, LRRC57, LRRTM3, LSM12, LSM14B, LTV1, LY6E, LYNX1, LYPD5, LYSMD2, M6PR, MACO1, MAEA, MAF, MAFB, MAFG, MAGED1, MAGI2, MAGI3, MAN1A1, MANEAL, MANSC1, MAP2, MAP2K5, MAP3K9, MAP4K3, MAPK10, MAPK13, MAPK9, MAPKAPK5, MAPT, MARCHF5, MARCKS, MARK1, MARK3, MAT2B, MAZ, MBD1, MCM4, MCM6, MCOLN1, MDGA1, MDH1, ME1, ME2, MEF2A, MEGF8, MESP1, METAP1, METTL3, METTL4, MICAL2, MIF, MIPEP, MLF1, MLYCD, MOCS2, MON1A, MPHOSPH6, MPND, MPP2, MPPED2, MRPL18, MRPL32, MRPS27, MSC, MTHFD1, MTHFD1L, MTHFS, MTX1, MTX2, MYADM, MYCBP2, MYO5A, MYRIP, NAP1L5, NAV3, NBEA, NCAM2, NCKAP1, NCOA6, NDEL1, NDUFB6, NDUFS4, NEFM, NELL1, NELL2, NETO1, NFKBIE, NFS1, NFYC, NGEF, NGLY1, NGRN, NICN1, NIPA2, NKD2, NLE1, NLGN2, NLGN4X, NOL4, NOLC1, NOMO1, NPAS2, NPEPPS, NPNT, NPTX2, NR2F2, NR2F6, NR4A2, NRG3, NRGN, NRIP1, NRXN1, NRXN3, NT5DC3, NTNG1, NTNG2, NUDCD1, NUDT11, NUDT16L1, NUDT9, NUP42, NUP93, NXPH1, NXPH3, OCIAD2, OGG1, OLFM1, OLFM3, OPTN, OSBPL10, OSBPL3, OSTF1, OTUB2, OTUD4, OTUD5, OTUD7A, PACRG, PACSIN1, PAIP2, PAK1, PAK5, PAM, PANK2, PANK4, PANX2, PARD6A, PARG, PARP2, PARVB, PCCA, PCDH10, PCDH19, PCDH20, PCDHB10, PCGF2, PCP4, PCSK2, PDCD2, PDE4DIP, PDE6D, PDE7B, PDE8B, PDHX, PDIA6, PDK2, PDK3, PDXP, PDZD4, PDZD7, PDZRN3, PELO, PER2, PEX14, PEX7, PFKM, PGAM1, PGBD2, PGBD5, PGS1, PHF13, PHTF1, PHYHIPL, PIAS2, PIGC, PIGH, PIGS, PIGZ, PIK3R4, PINK1, PIP4P1, PIP5K1B, PISD, PITPNA, PITPNM1, PJA1, PKNOX2, PLAAT1, PLCB4, PLCH1, PLCL2, PLCXD1, PLPP7, PLPPR4, PMS2, PNMA5, PNMT, PNPLA4, POLR2B, POLR3A, POMT1, POR, POU3F1, PPCS, PPEF1, PPL, PPP1R12B, PPP1R12C, PPP1R14C, PPP1R3F, PPP1R9A, PPP1R9B, PPP2R2B, PPP2R2D, PPP2R5D, PPP3CB, PPP3CC, PPP3R1, PRC1, PRCC, PRDM8, PREP, PRKAR1A, PRKCD, PRMT1, PRMT5, PRMT8, PRPS1, PRPS2, PRRT1, PRRT3, PRSS27, PSEN2, PSMA6, PSMB2, PSMB5, PSMC2, PSMD2, PSMD3, PSMD9, PSME3, PSPC1, PTCD2, PTGES, PTGES2, PTMS, PTPN4, PTPRM, PTPRN, PTPRN2, PTPRR, PTS, PUS7, PYDC1, PYM1, QRICH1, QTMAN, RAB11B, RAB15, RAB1B, RAB24, RAB3A, RAB3B, RAB3C, RAB40C, RAB5IF, RABIF, RAI1, RANBP3, RANBP9, RAPGEF4, RAPH1, RARB, RASA1, RASAL1, RASAL2, RASGEF1C, RASGRF1, RASGRP1, RASGRP2, RASIP1, RASL11B, RASSF5, RASSF7, RBM23, RCOR2, REEP2, RELCH, RELN, REPS1, REV1, REXO2, RGS12, RGS14, RGS4, RGS7, RHBDD2, RHEB, RHEBL1, RIMS1, RIPK2, RITA1, RNF10, RNF146, RNF175, RNMT, RNPS1, ROBO2, RPAIN, RPE, RPP40, RPRM, RPRML, RPS26, RPUSD1, RRAGB, RRS1, RSPO3, RSRC2, RTN1, RTN4IP1, RTN4R, RTN4RL1, RUNDC1, RUNX1T1, RUVBL2, RXYLT1, SAE1, SATB1, SBK1, SCG2, SCHIP1, SCRN3, SCYL1, SDHA, SDHB, SEC24D, SEC61A2, SEMA4F, SENP5, SERPINF1, SERPINI1, SETD4, SF3A1, SFRP2, SFXN1, SGTB, SH3BP1, SHANK2, SIDT1, SLC12A8, SLC1A6, SLC22A17, SLC25A12, SLC25A22, SLC25A25, SLC25A27, SLC25A3, SLC26A4, SLC29A1, SLC2A3, SLC2A6, SLC30A3, SLC32A1, SLC35E4, SLC35F1, SLC35F3, SLC36A1, SLC37A1, SLC37A4, SLC45A4, SLC4A1AP, SLC67A1, SLC7A14, SLC7A4, SLC7A6OS, SLC8A2, SLC8A3, SLC9D1, SLCO2A1, SLITRK1, SMARCB1, SMOC2, SMPD3, SMURF1, SMYD3, SNCA, SNCG, SND1, SNIP1, SNN, SNRPA1, SNRPN, SNU13, SNX12, SNX2, SNX25, SNX3, SNX7, SNX8, SORBS2, SORCS3, SP2, SPATS2, SPINT2, SPPL3, SPRED2, SPRING1, SRD5A1, SRGAP2, SRGAP3, SRP14, SRPK1, SRXN1, SSH1, SSTR1, ST3GAL5, ST6GALNAC5, ST8SIA1, ST8SIA3, ST8SIA5, STAM, STAM2, STAMBPL1, STARD3NL, STAU2, STEEP1, STIM1, STK16, STN1, STRAP, STRBP, STUB1, STXBP1, STXBP5, SUDS3, SULF1, SUSD1, SUSD4, SV2B, SVOP, SYN2, SYNE2, SYNGR1, SYNGR3, SYP, SYT1, SYT3, TACC2, TAF2, TAFA2, TAFA5, TAGLN3, TAMALIN, TARBP1, TASP1, TATDN2, TBC1D22B, TBC1D9, TBCD, TBP, TCERG1, TCERG1L, TCIM, TDRKH, TECTA, TERF2, TERF2IP, TESK1, TFCP2, THBS1, THOC3, THOC5, TICAM1, TIGAR, TINCR, TIPRL, TKFC, TLCD3A, TLN2, TLNRD1, TM2D1, TM9SF1, TM9SF4, TMEFF2, TMEM121B, TMEM127, TMEM130, TMEM185A, TMEM266, TMEM35A, TMEM69, TMOD1, TNFAIP1, TNFSF10, TNNI3K, TOP2B, TP53BP1, TPM1, TPM3, TPMT, TPPP, TPST2, TRAF7, TRAK1, TRAP1, TRIM32, TRIM69, TRO, TRPV2, TSC2, TSC22D1, TSEN2, TSG101, TSPAN17, TSPAN9, TSPYL2, TTC7B, TTC9C, TTL, TUBB, TUBB2A, TUBB3, TUBG1, TUBG2, TUBGCP5, TUSC1, TUSC3, TYSND1, UBAP1, UBAP2L, UBE2E2, UBE2Q1, UBE2T, UBE3C, UBN1, UCHL1, UCHL5, UCK2, UNC13A, UPRT, USP11, USP6NL, USP9X, VAC14, VCP, VGF, VHL, VIPR2, VKORC1L1, VPS13D, VPS39, VPS52, VPS53, VRK1, VTI1B, VXN, WASF1, WBP11, WDR12, WDR25, WDR37, WDR7, WNT10B, WNT2B, WRNIP1, WSB2, XKR4, XPO7, XRCC1, YEATS2, YEATS4, YME1L1, YPEL1, ZC3H14, ZC3H15, ZCCHC12, ZCCHC3, ZDHHC21, ZDHHC6, ZDHHC7, ZFPL1, ZFPM2, ZGPAT, ZNF143, ZNF233, ZNF239, ZNF436, ZNF45, ZNF574, ZNF607, ZNF667, ZNF696, ZNF740, ZW10

Column: mp201715x3.xlsx-Modules_ASDdysreg_MIApreserved-M9
Caption: Click here for additional data file
Genes (213): ABCF2, ABCG4, ACLY, ACVR1B, ADCY9, ADD2, ADGRL2, ALKBH4, ALS2, AP2A2, ARK2N, ARNT2, ATG16L1, ATG9A, ATP2B1, ATP6V0A1, ATP7B, ATP9A, AVPI1, BAIAP3, BSCL2, BSN, C1orf115, CABP1, CACNA1C, CACNA1E, CACNA2D2, CADPS2, CAMK2A, CAMK2D, CAPZA2, CBFA2T2, CBX7, CD99L2, CDC37, CDH12, CEMIP2, CHERP, CIT, CLCN6, CLSTN2, CPAP, CPLX1, CPLX2, CSMD3, CUL3, DCBLD2, DCLRE1A, DGKB, DHX8, DIRAS1, DISP2, DLGAP2, DNAJA2, DNAJB12, DNM1, DUSP3, EFTUD2, ELAPOR1, ELL, ELOVL4, ELP3, ENPP5, EP300, ERAL1, FAIM2, FAM81A, FBXO11, FBXO31, FLOT2, FLRT3, FLYWCH1, GALNT16, GAPVD1, GAS7, GFRA2, GPD1L, GRIA2, GRM1, GRSF1, HMCES, HMG20A, HMGCR, HOOK1, HRH3, HSPA12A, IFT172, IFT57, ILRUN, IRF2BP1, JPH1, KBTBD11, KCND2, KCNS1, KIAA0232, KIAA1191, KIF17, KLC2, KLHL18, KLHL3, LMO4, LNPK, LPIN2, LRRC20, MAP7D2, MMP24, MRTFA, MTMR4, MTMR6, MTMR7, MXRA7, MYH10, MYOM2, MYOZ3, NAB2, NCDN, NCKIPSD, NEFH, NEXMIF, NF1, NHSL3, NKRF, NR3C2, NRCAM, NUAK1, NUDCD3, OGDHL, OPRL1, PAIP1, PCDH7, PDE1B, PDE4A, PDPK1, PELI3, PHF12, PJA2, PLCB1, PLK2, POLR3B, PPARGC1B, PPFIA2, PPME1, PRDM2, PRNP, PTK2B, PTPN9, PTPRT, RAB11FIP5, RAB22A, RAB37, RANBP10, RGL1, RIMS3, RPUSD2, RUSC1, SATB2, SCAMP1, SCN4B, SDAD1, SH3BGRL2, SH3BP5L, SLC17A6, SLC17A7, SLC41A3, SLC66A2, SLC9A5, SLIT2, SMARCA2, SMG7, SNAP91, SNRK, SOCS5, SORL1, SPOCK2, SPTAN1, STAC2, STARD13, STAT6, STEAP2, STX6, SUV39H1, SV2A, SYN1, SYNJ1, SYT4, TBC1D24, TBKBP1, TIAM2, TMEM268, TNNT2, TOLLIP, TOX, TRIM3, TRIM36, TRPC1, TTC5, UBL4A, UBP1, UNC13B, VPS18, VSNL1, WDR5, WNK2, YARS1, YPEL4, ZBTB4, ZC3H12B, ZNF135, ZNF16, ZNF335, ZNF398, ZNF418, ZNF74

Column: mp201715x3.xlsx-Modules_ASDdysreg_MIApreserved-M13
Caption: Click here for additional data file
Genes (176): ABCC5, ABCC8, ABHD12, ABTB1, ADGRB2, ANKRD16, ANKRD24, AP1M1, AP2A1, ARFGAP1, ATP1A3, BBS1, BCL11A, BRINP2, C1QL2, CACNA1B, CAMK2B, CARM1, CARMIL2, CCDC28A, CCM2, CDS1, CHRD, CKB, CLBA1, CNNM1, CORO6, CPT1C, CRABP2, CSDC2, CTBP1, CYFIP2, CYGB, DAPK3, DGKQ, DIPK1B, DLGAP4, DPF1, DTNB, DYRK1B, E2F3, E2F4, ECE2, EFHD2, EGFL7, EPHB6, EXTL3, FBXL6, FOXRED1, FSD1, FURIN, GALNT9, GAP43, GAS6, GDI1, GFOD1, GRIK5, GRIN1, GRM2, GRM4, GTPBP3, H1-10, HARS1, HCN2, HDAC8, HR, HTR2A, IER5L, IQSEC2, ITPKA, KCNB1, KCNT1, KCTD13, KIAA0319, KLHL17, LIMK1, LRFN3, LRRC4B, LRSAM1, LUZP1, LY6H, LYSMD4, LZTS1, MAPK8IP3, MAPRE3, MARK2, MAST1, MATK, MGAT5B, MGRN1, MIB2, MIGA2, NAGPA, NEFL, NOXA1, NPHP4, NPLOC4, NR1H2, NRBP1, NRIP3, NT5M, OSBPL7, PCNX2, PDE2A, PHYHIP, PICK1, PIGQ, PNMA3, PODXL2, PPFIA4, PPP2R1A, PPP2R2C, PPP2R5B, PRICKLE1, PRKCZ, PSD, PTCD1, PTPA, RAB26, RANGAP1, RAPGEFL1, RARA, RASD2, RDH13, RHBDL1, RIMS2, RNF157, RNF24, RUSF1, RYR2, SEMA5B, SFI1, SH3GL1, SH3GLB2, SH3RF2, SLC43A2, SLC45A1, SLC6A7, SLC7A8, SLC9A1, SNAPC2, SNAPC4, SPIRE2, SPRN, SPTBN4, ST3GAL2, ST3GAL3, STOML1, SULT1A1, SYT12, TANGO2, TCEA2, THOP1, TIMM22, TMEM39B, TMEM63B, TOM1, TOMM40, TRAPPC3, TRIM17, TRIM46, TTBK1, UBALD1, UBE2M, UBE2O, ULK3, VARS1, VIPR1, VPS11, VPS16, ZDHHC24, ZFYVE27, ZNF500, ZNF503, ZNF653, ZNF668

Column: mp201715x3.xlsx-Modules_ASDdysreg_MIApreserved-M25
Caption: Click here for additional data file
Genes (61): ATOX1, ATP5MC2, CALML4, CCDC90B, CIAO2A, CNIH4, COMMD6, CRIPT, DAD1, DLL3, EEF1B2, FAU, GTF2F2, MAD2L2, MYL6, NSMCE1, NUDT5, PFDN5, PIGF, POLR2F, POLR2G, POLR2I, POLR3GL, RPL10A, RPL12, RPL18A, RPL19, RPL21, RPL23, RPL23A, RPL26, RPL27A, RPL30, RPL31, RPL35A, RPL36, RPL37A, RPL39, RPL8, RPS11, RPS12, RPS13, RPS14, RPS15, RPS15A, RPS2, RPS20, RPS3, RPS4X, RPS5, RPS9, RWDD1, SELENOW, SNRPG, SULT2B1, TFPT, TMBIM4, TMEM258, UBA52, UBE2F, UXT
